Paper: PMC2920848
Source: Rummagene, which extracts columns of genes from supplementary tables. Genes are given as human symbols even where the study used another organism, and not in the table's order.

Column: pgen.1001058.s020.xls-Table_S11_NuclearRegulators-Table_S11_List_of_nuclear_regulators_of_mitochondrial_genes_and_their_T2D_association_scores
Caption: of 16 nuclear regulators of mitochondrial genes assembled based on the literature (listed in **Table S11**)  List of nuclear regulators of mitochondrial genes and their T2D association scores. T2D gene p-values adjusted for confounding effects with step-wise multivariate linear regression analysis () were computed for 16 known nuclear regulators of nuclear-encoded mitochondrial genes, using the DIAGRAM+ T2D GWA study meta-analysis (Voight BF et al., Nature Genetics, in press, 2010).(0.02 MB XLS)  Click here for additional data file
Genes (16): ESRRA ESRRG GABPA GABPB1 GABPB2 MEF2A MYC NRF1 NRIP1 PPARA PPARD PPARGC1A PPARGC1B SIRT1 SP1 YY1

Column: pgen.1001058.s021.xls-Mitoch_T2D_DIAGRAM2_gene_pvalue-Table_S12_List_of_T2D_gene_association_scores_for_all_known_autosomal_mitochondrial_genes_taken_from_MitoCarta
Caption: 91 autosomal OXPHOS genes (highlighted in the full list of mitochondrial gene scores in **Table S12**)  List of T2D gene association scores for all known autosomal mitochondrial genes taken from MitoCarta. T2D gene p-values adjusted for confounders with multivariate linear regression analysis () are listed for 966 nuclear-encoded (autosomal) mitochondrial genes, taken from the MitoCarta compendium (Pagliarini DJ, et al., 2008, Cell 134: 112–123). The DIAGRAM+ T2D GWA study meta-analysis (Voight BF, et al., Nature Genetics, in press, 2010) was used here. Genes in bold lie near validated T2D SNPs, as of the DIAGRAM+ meta-analysis. The last column marks genes that belong to the oxidative phosphorylation (OXPHOS) pathway with the number 1. ‘NaN’ refers to genes that had no SNPs in their extended gene boundaries (110kb upstream to the gene's most extreme transcript start site, and 40kb downstream to the gene's transcript most extreme end site).(0.23 MB XLS)  Click here for additional data file
Genes (949): AADAT AARS2 AASS ABAT ABCA9 ABCB10 ABCB6 ABCB8 ABCC12 ABCD2 ABCD3 ABCF2 ABHD10 ABHD11 ACAA1 ACAA2 ACACA ACACB ACAD10 ACAD11 ACAD8 ACAD9 ACADL ACADM ACADS ACADSB ACADVL ACAT1 ACAT2 ACLY ACO1 ACO2 ACOT13 ACOT2 ACOX3 ACP6 ACSF2 ACSF3 ACSL1 ACSL5 ACSM1 ACSM2A ACSM3 ACSM4 ACSM5 ACSS1 ACYP2 ADCK1 ADCK2 ADCK5 ADHFE1 ADO ADSL AFG1L AFG3L2 AGK AGMAT AGPAT5 AGPS AGR2 AGXT AGXT2 AIFM2 AIFM3 AK2 AK3 AK4 AKAP1 AKAP10 AKR7A2 ALAS1 ALDH18A1 ALDH1B1 ALDH1L1 ALDH1L2 ALDH2 ALDH3A2 ALDH4A1 ALDH5A1 ALDH6A1 ALDH7A1 ALDH9A1 ALKBH7 AMACR AMT ANKRD26 ARG2 ARMC1 ARMC10 AS3MT ASAH2 ATAD1 ATAD3A ATAD3B ATIC ATP10D ATP5F1A ATP5F1B ATP5F1C ATP5F1D ATP5F1E ATP5IF1 ATP5MC1 ATP5MC2 ATP5MC3 ATP5ME ATP5MF ATP5MG ATP5MK ATP5PB ATP5PD ATP5PF ATP5PO ATPAF1 ATPAF2 AUH AURKAIP1 BAD BAK1 BAX BBOX1 BCAT1 BCAT2 BCKDHA BCKDHB BCKDK BCL2 BCL2L13 BCS1L BDH1 BID BLOC1S1 BOLA1 BPHL C1QBP C6orf136 CA5A CARS2 CASP8 CBR4 CCDC136 CCDC51 CCDC90B CCT7 CERK CHAT CHCHD1 CHCHD10 CHCHD2 CHCHD3 CHCHD4 CHCHD7 CHDH CISD1 CKMT1A CKMT1B CKMT2 CLIC4 CLPB CLPP CLPX CLYBL CMC1 COA6 COA8 COMT COMTD1 COQ10A COQ10B COQ2 COQ3 COQ4 COQ5 COQ6 COQ7 COQ8A COQ8B COQ9 COX10 COX11 COX14 COX15 COX16 COX17 COX18 COX20 COX4I1 COX4I2 COX5A COX5B COX6A1 COX6A2 COX6B1 COX6B2 COX6C COX7A1 COX7A2 COX7A2L COX7C COX8A COX8C COXFA4 COXFA4L3 CPOX CPS1 CPT1A CPT1B CPT1C CPT2 CRAT CRLS1 CROT CRY1 CS CTU1 CYB5B CYB5R1 CYB5R2 CYC1 CYCS CYP11A1 CYP11B1 CYP11B2 CYP24A1 CYP27A1 CYP27B1 DACT2 DAP3 DARS2 DBT DCAF5 DCAKD DDAH1 DDX28 DECR1 DELE1 DEPP1 DGLUCY DGUOK DHODH DHRS1 DHRS4 DHTKD1 DHX29 DIABLO DLAT DLD DLST DMAC2 DMAC2L DMGDH DNAJA3 DNAJC11 DNAJC15 DNAJC27 DNAJC30 DNAJC4 DRG2 DUS2 DUSP26 DUT EARS2 ECH1 ECHDC3 ECHS1 ECI1 ECI2 ECSIT EEFSEC EFHD1 EHHADH ELAC2 ELN EMC2 ENDOG ETFA ETFB ETFDH ETFRF1 ETHE1 EXOG FAHD1 FAHD2A FAM162A FARS2 FASN FASTK FASTKD2 FASTKD4 FDPS FDX1 FDX2 FDXR FECH FH FIS1 FITM2 FKBP8 FOXRED1 FPGS FSIP2 FTH1 FTMT FXN GADD45GIP1 GALC GATB GATC GATD3 GATM GCAT GCDH GFER GFM1 GFM2 GHITM GK2 GLDC GLOD4 GLRX GLRX2 GLRX5 GLS GLS2 GLUD1 GLYAT GLYCTK GMPPB GNG5 GOT2 GPAM GPD1 GPD2 GPT2 GPX1 GPX4 GRPEL1 GRPEL2 GRSF1 GSR GSTK1 GTPBP3 GTPBP8 GUF1 HADH HADHA HADHB HAGH HAO2 HARS2 HDDC2 HDHD5 HEMK1 HIBADH HIBCH HIGD1A HIGD2A HINT2 HK1 HK2 HK3 HMGCL HMGCS2 HOGA1 HSCB HSD17B4 HSD17B8 HSD3B1 HSDL1 HSDL2 HSPA9 HSPB7 HSPD1 HSPE1 HTRA2 IARS2 IBA57 IDE IDH1 IDH2 IDH3A IDH3B IDI1 IMMP2L IMMT IQCE IREB2 ISCA1 ISCA2 ISCU ISOC2 IVD KARS1 KGD4 KIF1B KRT5 KYAT3 KYNU L2HGDH LACTB LACTB2 LAMTOR5 LAP3 LARS2 LDHA LDHAL6B LDHB LDHD LETM1 LETMD1 LIAS LIPT1 LIPT2 LONP1 LRPPRC LYRM1 LYRM2 LYRM4 LYRM7 MARS2 MAT2B MAVS MCAT MCCC1 MCCC2 MCEE MCU MCUR1 MDH1 MDH2 ME1 ME2 ME3 MECR METAP1D METTL17 MFN1 MFN2 MGME1 MICOS10 MICOS13 MICU1 MICU2 MIEF1 MIMS1 MIPEP MIX23 MLYCD MMAB MMACHC MMUT MOBP MPC1 MPC2 MPST MPV17 MPV17L2 MRM1 MRM2 MRM3 MRPL1 MRPL10 MRPL11 MRPL12 MRPL13 MRPL14 MRPL15 MRPL16 MRPL17 MRPL18 MRPL19 MRPL2 MRPL20 MRPL21 MRPL22 MRPL23 MRPL24 MRPL27 MRPL28 MRPL3 MRPL30 MRPL32 MRPL33 MRPL34 MRPL35 MRPL36 MRPL37 MRPL38 MRPL39 MRPL4 MRPL40 MRPL41 MRPL42 MRPL43 MRPL44 MRPL45 MRPL46 MRPL47 MRPL48 MRPL49 MRPL50 MRPL51 MRPL52 MRPL53 MRPL54 MRPL55 MRPL57 MRPL58 MRPL9 MRPS10 MRPS11 MRPS12 MRPS14 MRPS15 MRPS16 MRPS17 MRPS18A MRPS18B MRPS18C MRPS2 MRPS21 MRPS22 MRPS23 MRPS24 MRPS25 MRPS26 MRPS27 MRPS28 MRPS30 MRPS31 MRPS33 MRPS34 MRPS35 MRPS5 MRPS6 MRPS7 MRPS9 MRRF MRS2 MSRA MSRB2 MTARC1 MTARC2 MTCH1 MTCH2 MTERF1 MTERF2 MTERF3 MTFMT MTFP1 MTFR1 MTG1 MTG2 MTHFD1 MTHFD1L MTHFD2 MTHFD2L MTHFS MTIF2 MTIF3 MTO1 MTPAP MTRES1 MTRF1 MTRF1L MTX1 MTX2 MUL1 MUTYH MYL10 NAGS NARS1 NARS2 NAXE NCOA4 NDUFA10 NDUFA11 NDUFA12 NDUFA13 NDUFA2 NDUFA3 NDUFA5 NDUFA6 NDUFA7 NDUFA8 NDUFA9 NDUFAB1 NDUFAF1 NDUFAF2 NDUFAF3 NDUFAF4 NDUFAF6 NDUFAF7 NDUFAF8 NDUFB10 NDUFB2 NDUFB3 NDUFB4 NDUFB5 NDUFB6 NDUFB7 NDUFB8 NDUFB9 NDUFC1 NDUFC2 NDUFS1 NDUFS2 NDUFS3 NDUFS4 NDUFS5 NDUFS6 NDUFS7 NDUFS8 NDUFV1 NDUFV2 NDUFV3 NEU4 NFS1 NFU1 NFXL1 NIF3L1 NIPSNAP1 NIPSNAP2 NIPSNAP3A NIPSNAP3B NIT1 NLN NLRX1 NME1 NME1-NME2 NME2 NME3 NME4 NME6 NNT NOA1 NRDC NT5C NT5C3A NT5M NTHL1 NUBPL NUDT13 NUDT19 NUDT2 NUDT8 OAT OCIAD1 ODAD2 OGDH OGDHL OGG1 OMA1 OPA1 OPA3 OSGEPL1 OXA1L OXCT1 OXLD1 OXNAD1 OXR1 OXSM PACRG PAK5 PANK2 PARK7 PARL PARS2 PC PCBD2 PCCA PCCB PCK2 PDE12 PDHA2 PDHB PDHX PDK1 PDK2 PDK4 PDP1 PDP2 PDPR PDSS1 PDSS2 PEX11B PGS1 PHB1 PHB2 PHYH PHYHIPL PHYKPL PIGY PINK1 PISD PITRM1 PLA2G15 PLGRKT PLPBP PMPCA PMPCB PNKD PNPT1 POLDIP2 POLG POLG2 POLRMT PPA2 PPIF PPM1K PPOX PPTC7 PRDX1 PRDX2 PRDX3 PRDX5 PRDX6 PRELID1 PRELID2 PRELID3A PRELID3B PRICKLE4 PRODH PRODH2 PRSS35 PRXL2A PSTK PTCD2 PTCD3 PTGES2 PTGR2 PTGR3 PTRH1 PTRH2 PTS PXMP2 PYCR1 QDPR QRSL1 RAB11A RAB11B RAB11FIP5 RAB1B RAB24 RAB32 RAB35 RAB3D RAB4B RAB5IF RAB8B RARS1 RARS2 RCC1L RDH13 RDH14 REXO2 RFK RHOA RHOT1 RHOT2 RIDA RILP RIPOR3 RMDN1 RMDN3 RMND1 RNASEH1 ROMO1 RPL10A RPL34 RPL35A RPS14 RPS15A RPUSD4 RSAD1 RTN4IP1 SAMM50 SARDH SARS2 SCCPDH SCO1 SCP2 SDHA SDHAF2 SDHAF3 SDHAF4 SDHB SDHC SDHD SDSL SECISBP2 SERHL2 SFXN1 SFXN2 SFXN3 SFXN4 SFXN5 SHMT1 SHMT2 SIRT3 SIRT5 SLC16A1 SLC22A4 SLC25A1 SLC25A10 SLC25A11 SLC25A12 SLC25A13 SLC25A15 SLC25A16 SLC25A18 SLC25A19 SLC25A2 SLC25A20 SLC25A21 SLC25A22 SLC25A23 SLC25A24 SLC25A25 SLC25A26 SLC25A27 SLC25A28 SLC25A29 SLC25A3 SLC25A30 SLC25A31 SLC25A32 SLC25A33 SLC25A34 SLC25A35 SLC25A36 SLC25A37 SLC25A39 SLC25A4 SLC25A40 SLC25A42 SLC25A44 SLC25A46 SLC25A47 SLC25A51 SLC30A6 SLIRP SMDT1 SND1 SNPH SOD1 SOD2 SPG7 SPR SPRYD4 SPTLC2 SQOR SSBP1 STAR STOML2 SUCLA2 SUCLG1 SUCLG2 SUGCT SUOX SUPV3L1 SURF1 TACO1 TAMM41 TAP1 TARS2 TATDN3 TCAIM TCIRG1 TDRKH TFAM TFB1M TFB2M THEM4 THEM5 THG1L TIMCC TIMM10 TIMM10B TIMM13 TIMM17A TIMM21 TIMM22 TIMM23 TIMM44 TIMM50 TIMM8B TIMM9 TIMMDC1 TK2 TMEM11 TMEM126A TMEM143 TMEM14C TMEM160 TMEM186 TMEM65 TMEM70 TMTC1 TOMM20 TOMM22 TOMM34 TOMM40 TOMM40L TOMM7 TOMM70 TOP1MT TRAP1 TRIAP1 TRIT1 TRMT10C TRMU TRNT1 TSFM TSHZ3 TSPO TST TTC19 TUFM TXN TXN2 TXNRD1 TXNRD2 UCP1 UCP2 UCP3 UNG UQCC1 UQCC2 UQCR10 UQCR11 UQCRB UQCRC1 UQCRC2 UQCRFS1 UQCRH UQCRQ UXS1 VAMP1 VAMP8 VARS2 VDAC1 VDAC2 VDAC3 WARS2 YARS2 YBEY YME1L1 ZBED5
